Paper: PMC8523209
Source: Rummagene, which extracts columns of genes from supplementary tables. Genes are given as human symbols even where the study used another organism, and not in the table's order.

Column: deab192_supplementary_table_s4.xlsx-Table_S4_Burden_Tests-Table_S4_Details_on_Burden_test_analysis_performed_in_both_cohorts_of_POI_patients; deab192_supplementary_table_s5.xlsx-Table_S5_Comparative_analysis-Table_S5_Comparative_analysis_between_human_mouse_and_drosophila_genes
Caption: both cohorts and were thus considered the most significant candidate genes (Fig. 2C and **Supplementary Table SIV**)  Click here for additional data file
Genes (59): FANCC, NOS3, XPNPEP2, PARD3, LARS2, ADAMTS6, RAD54L, IGF2R, POR, ZNF462, ACKR3, ATG2A, AFP, GLI1, THBS1, RICTOR, BNC1, BRWD1, CYP17A1, NTRK1, SIRT6, BMAL1, DPPA2, BRD3, POLG, FYN, PRLR, DMRT3, SH2B1, NOBOX, CYP19A1, NOTCH2, RAD51C, ATG9B, AFF2, MLH3, RYR3, JAK2, ATG7, KHDRBS1, MOV10, ADAMTS1, NR5A2, PRIM1, REC8, WT1, LEPR, FANCA, PMM2, BMP6, STAG3, GALT, MYC, MECOM, KDR, CHEK2, BRDT, WHAMM, ADAMTS5

Column: deab192_supplementary_table_s2.xlsx-Table_S2_Gene_List-Table_S2_List_of_genes_selected_for_whole_exome_sequencing_data_analysis_of_POI_patients
Caption: genes with a role in ovary and (v) menopausal genes (Day et al., 2017; **Supplementary Table SII**)  Click here for additional data file
Genes (535): FANCI, MAPK14, LBX2, CYP51A1, PIK3CG, HAS2, EPB41L5, HES1, TGFB1, HPGD, YBX2, ADAMTS4, BMPR1A, POLR2H, PARP2, DND1, INO80, FOXL2, CXCR4, ADIPOR1, SMAD9, BCL2, CCNA1, RPS6KB1, SYCP2, GDNF, HNRNPK, TBP, NLRP5, FANCA, ATG10, CTNNB1, HDAC2, CXCL12, APOE, TP73, CEBPB, BCL2L1, AIRE, VRK1, BAX, NOG, SOX8, ZNF654, GGN, RICTOR, RPA2, BBS9, SYCP2L, BMPER, LFNG, DDX1, TP53, PROP1, HFM1, PARD3, TERT, DHCR24, MAPK1, MSL3, AURKC, FOXE1, SCARB1, CEBPA, FSHB, WT1, SIRT1, AHR, AURKA, BABAM2, DAND5, EREG, BMPR2, BMAL1, CGGBP1, PDPK1, AGO2, KHDRBS1, RAD51C, ZAR1, SLC44A1, BTBD1, NTRK1, HEY2, CBX2, LRP8, TNFAIP6, PSMB1, ATM, GREM1, ATG4A, ZFAND3, STAR, BMP2, SSTR2, CYP1B1, TSC2, SALL4, ACVR2A, H2AX, NBL1, PRL, POPDC3, LEP, ELAVL2, C3orf38, ESCO2, PMS2, BICD1, CDKN1A, CITED2, EIF2B5, FBH1, CKS2, IL6ST, RFPL4A, MGLL, RHOXF2, TRMT6, PER1, PRLR, EGR1, INSL3, HSPB1, BDNF, ADAMTS6, PTCH1, BRWD1, CYP21A2, ZP3, APTX, DIDO1, TUBB8, CHEK2, DAB1, SYCE2, NTRK2, FMR1, PTGS2, EIF2B3, GABRB2, RPL10, ALOX12, TNFRSF11A, MSH4, ZFR2, LARS2, CYP19A1, CDK4, HDX, NGF, IGF2R, ATG5, WNT5A, MEI1, FMN2, FZD4, AMHR2, IGF1, SOHLH2, MCM8, GRIA1, ATG4C, SLMAP, HTRA1, PDE3A, LIN28A, RERG, GALT, DLX6, GLP1R, HTRA3, BMP4, HBE1, OLR1, POU1F1, PTEN, SMYD3, UIMC1, FZD1, AMFR, PTGER2, BMP8B, PABPC1L, SETDB2, ZFPM2, SOD1, APLP1, TRIP13, DICER1, NBN, SH2B1, PHB1, PPP2R1A, LRIG2, EXO1, TOP3B, PIN1, MDM2, GHR, SMAD2, CRTC1, EDNRB, GJA1, WHAMM, HHIP, JAG1, HARS2, MSX2, HORMAD1, SPO11, TSC1, SIX4, TCF21, TAL2, BRD3, TIAL1, APEX1, CCND2, FZD6, SGO2, ADAMTS16, KISS1R, CYP2E1, PSMC3IP, SLC5A5, ADIPOR2, HOXA5, FST, MAP2K2, CHUK, LHCGR, HSD17B4, PTX3, TP63, YY1, WNT7A, POF1B, KDM3A, RUNX2, ATG9B, SMAD3, PDE4D, PCSK1, POU5F1, NOS1, MOS, GOLT1A, GPR3, IRS2, BICC1, PLK1, FGFR2, AFP, SH3GL3, FIGLA, TIMP3, WNT2, MTRR, AURKB, GGT1, RAD54L, SYCP3, MYC, GDF9, P2RY2, GNAS, ACVR1B, NR5A2, GULP1, PCYT1B, TOPAZ1, PPM1A, STRAP, PCSK6, GLI1, TMEM35A, AMH, FGF9, RSPO1, VWC2, UBB, UBE3A, ADAMTS5, RYR3, MCL1, RALB, BMP15, HELLS, CENPU, DLX5, AR, DMRT1, MYCBP, NHLH2, ACVR1C, HELB, PTPRO, BCL2L2, CYP26B1, EEF2, ACKR3, NAIP, CASP2, ADAMTS1, TWSG1, SIRT6, FANCC, DNMT1, BRCA1, GGT5, WNT4, FSHR, TOX2, FYN, FANCG, FOXG1, ESR1, BMPR1B, CAPZA1, KMT5C, NTF4, MECOM, BUB1B, USP9X, MOGAT1, MYCN, SMAD5, CYP11B1, APC, FOXO4, CDC25B, TAF4B, NOTCH2, GADD45G, FHL2, GNRH1, SMO, ZFX, SOX3, DIAPH2, PRIM1, ATG7, JAK2, ZP2, ERCC2, SYCE3, STRA8, CDK2, PRDM1, PTGDS, SIGLEC11, PCSK5, REV3L, STAT3, MCM9, SRC, PUM2, MTOR, CNOT6, PRKAA1, EIF2B2, MSH5, CDKN1C, ZNF462, TGFBR3, PMM2, SKP2, BRD4, CCN2, TWNK, OOSP1, FGF8, CGA, SOHLH1, NANOS3, DAZL, MAP3K4, SMAD4, MOV10, TMEM38B, PADI6, DMRT3, ERCC1, NR5A1, RHOC, MSH6, KIT, EIF2B1, LGR4, RELN, CPEB1, FOXO1, INHBA, BOLL, CPE, GREM2, SIX1, BRSK1, UNC5A, NOS3, FGF2, RSPO2, GNRHR, NANOS2, POLR2E, FOXO3, CLPP, PARL, POLG, AREG, ATG9A, FKTN, SEBOX, RBMS1, ZNF346, CYP27B1, BMP5, TSHZ2, XPNPEP2, P2RY6, CELF1, SMC1B, MGAT1, PRDX2, FANCL, REC8, CHD7, CCNB1IP1, GJA4, BMP7, AKT1, STAG3, BCL6, BRD2, UBR2, EPS8, STS, MMP2, FSD1L, NOBOX, LEPR, MGARP, INHBC, ZFP36L2, SOX9, ARHGEF7, VDR, KNTC1, SYCP1, RHOXF1, ATG2A, DUSP22, MAPK3, LHB, INHA, NAT9, MLH3, NR2C2, ESR2, PGRMC1, DNAJC8, AFF2, PIK3CA, HSPE1, IMMP2L, BRDT, DMC1, ZP1, ITCH, HDAC1, NRP1, BMP6, FSTL3, HSF2, LAMC1, SULT1E1, GCM2, MSX1, EIF2B4, LHX9, LHX8, LATS1, KDR, HPRT1, SOX15, XPO1, THBS1, HACE1, CRIM1, DAZAP1, TLK1, ATG16L1, C1GALT1, ADAMTS15, HDC, FZR1, TENT4A, ADAMTS19, INHBB, ATG4B, KISS1, PCNA, FABP6, RAD51, CDKN1B, ABRAXAS1, HELQ, VLDLR, UMODL1, GATA4, DDR2, PGR, KITLG, NRIP1, TRIM40, MLH1, CYP17A1, FOXC1, HK3, POPDC1, SMAD1, POR, NRG1, AMBP, SERPINE1, LIN28B, GATA6, DPPA2, BNC1, NR4A1, FGFR1, MTHFR, SMPDL3B, SYCE1

Column: deab192_supplementary_table_s2.xlsx-Table_S2_Gene_List-Unnamed_4
Caption: genes with a role in ovary and (v) menopausal genes (Day et al., 2017; **Supplementary Table SII**)  Click here for additional data file
Genes (527): NGF, TIAL1, HHIP, ATM, SYCP3, EPS8, EIF2B2, FIGLA, CDKN1B, SMAD2, HORMAD1, LEP, PRDX2, ATG9A, WNT4, MAPK3, FSTL3, GLI1, SEBOX, FANCL, PADI6, EEF2, ZNF346, CYP26B1, PIN1, CYP1B1, DHCR24, OLR1, BRD4, HELLS, SCARB1, BMPR1B, GHR, FMN2, EDNRB, FOXC1, APC, FOXO3, SOHLH2, SMYD3, GADD45G, GJA4, EPB41L5, EXO1, P2RY6, CYP21A2, LEPR, BABAM2, SIRT6, WT1, JAG1, CNOT6, DAZAP1, ATG4A, BMP4, BRSK1, FOXL2, ADIPOR2, LFNG, FOXE1, BMP7, FOXG1, LARS2, LIN28A, MOGAT1, CPE, PARP2, KMT5C, POPDC1, RAD51C, NOTCH2, GULP1, POLR2H, HK3, SYCP2L, GGT1, TSHZ2, PTCH1, LGR4, GGN, EIF2B5, DMRT3, HBE1, AR, CYP27B1, RICTOR, ZP2, NR5A2, TNFAIP6, PTEN, GATA6, SLMAP, RELN, HARS2, TGFBR3, KITLG, ZFAND3, DIAPH2, SSTR2, SKP2, PHB1, CCN2, BDNF, MMP2, STRAP, UNC5A, MOV10, CGGBP1, PCYT1B, FGF2, MAP2K2, POLR2E, ZFP36L2, POU1F1, DAB1, REV3L, GREM2, PABPC1L, SMAD3, APLP1, PROP1, ESCO2, GRIA1, FANCC, WHAMM, NR4A1, ATG7, DDR2, CDK2, MSH6, RHOC, SMPDL3B, ATG5, NRG1, ATG2A, NRP1, HEY2, INSL3, KISS1, AURKB, CGA, AFF2, HSD17B4, DND1, SIGLEC11, CKS2, INHA, SETDB2, CASP2, WNT5A, GNRH1, DICER1, RAD51, IMMP2L, FZD1, CXCR4, HPGD, CITED2, CDKN1C, LAMC1, AIRE, HTRA1, APEX1, PTGER2, DNAJC8, CAPZA1, KIT, KDM3A, FOXO4, IL6ST, TP53, BCL2, MOS, BMPR2, FSD1L, CCNA1, MTOR, MGARP, GNRHR, CYP17A1, FSHB, FABP6, NHLH2, ELAVL2, IRS2, CCND2, C1GALT1, TIMP3, BMPER, GLP1R, ITCH, TWSG1, ERCC1, ERCC2, LRP8, ABRAXAS1, NTRK2, HELB, IGF1, GABRB2, KDR, CEBPB, TNFRSF11A, IGF2R, MGAT1, MGLL, PUM2, PGRMC1, MSH5, APTX, CDC25B, TOX2, RFPL4A, SOX15, PDE4D, KHDRBS1, FSHR, KNTC1, HAS2, FANCG, NAIP, VDR, ATG4C, EIF4ENIF1, PTGDS, HELQ, POF1B, HOXA5, INHBC, PCNA, PCSK5, EIF2B1, AKT1, LHB, GATA4, FGFR2, AMFR, RAD54L, PRDM1, BRCA1, PGR, FGF9, ZNF462, FYN, POLG, THBS1, BCL2L1, H2AX, ZP3, CBX2, TP73, LATS1, AMHR2, MYC, NR5A1, BMP5, YY1, CENPU, CHEK2, AMBP, GNAS, NRIP1, HDAC1, MTHFR, CCNB1IP1, ALOX12, PRIM1, ZAR1, FGF8, AURKC, TERT, NTF4, RREB1, LBX2, BMP2, BUB1B, ESR2, ATG9B, UIMC1, ACVR1B, RHOXF2, HSPE1, ATG10, RSPO2, LIN28B, SULT1E1, EGR1, HPRT1, ACKR3, C3orf38, ARHGEF7, SMO, STAG3, ZFX, MYCN, POR, P2RY2, KISS1R, SYCP2, DPPA2, CELF1, BOLL, DIDO1, ADAMTS4, RUNX2, SMAD9, RPA2, PSMB1, CHD7, MCL1, CLPP, BRDT, PRKAA1, NOS3, PPM1A, REC8, SYCE3, FANCI, CYP2E1, GGT5, PTX3, SMAD4, DAZL, EREG, GREM1, FHL2, VLDLR, TOPAZ1, CXCL12, PIK3CG, TGFB1, ZFPM2, SOX9, SOHLH1, GCM2, NOS1, BMAL1, FGFR1, TMEM35A, GOLT1A, TOP3B, UMODL1, FANCA, BTBD1, SGO2, MLH1, MAPK14, BICD1, SYCE1, HES1, BBS9, INO80, UBR2, ADAMTS1, POPDC3, MSH4, SYCE2, MCM8, ADAMTS6, MYCBP, BCL6, HSF2, RYR3, TMEM38B, SPO11, PRLR, AREG, MSL3, SOD1, ATG16L1, TAL2, GJA1, BRD3, SOX3, EIF2B4, CYP19A1, NANOS3, WNT7A, RBMS1, PRL, HSPB1, MSX1, LHX9, MDM2, RPS6KB1, ZFR2, CYP51A1, TSC1, BMP6, NBN, SIX4, HNRNPK, MSX2, CDKN1A, DUSP22, GALT, BMP8B, ACVR2A, SMAD5, BAX, TRIP13, RPL10, ZNF654, SH2B1, PTPRO, WNT2, MECOM, FKTN, ADAMTS15, VRK1, SLC5A5, HDAC2, HACE1, FMR1, ATG4B, DLX6, RALB, SIRT1, INHBB, PARD3, PER1, RHOXF1, YBX2, NANOS2, GPR3, ADIPOR1, BMPR1A, PCSK6, AFP, AMH, PDPK1, ESR1, TENT4A, CRTC1, TCF21, DNMT1, OOSP1, PARL, FBH1, TAF4B, NLRP5, UBB, TUBB8, AURKA, SH3GL3, MTRR, BICC1, RERG, BNC1, FZD6, PDE3A, STRA8, NAT9, FZR1, DAND5, MCM9, PMM2, BMP15, ADAMTS5, SERPINE1, NOBOX, FOXO1, RSPO1, TP63, PIK3CA, PTGS2, NTRK1, HTRA3, HDX, LHX8, NOG, ACVR1C, PPP2R1A, DLX5, MAP3K4, PMS2, CHUK, FZD4, GDNF, DMC1, CDK4, EIF2B3, ADAMTS16, CYP11B1, UBE3A, LHCGR, GDF9, SALL4, ZP1, APOE, STS, BRWD1, SRC, VWC2, SMAD1, SIX1, SYCP1, ADAMTS19, MLH3, DDX1, XPO1, TWNK, CTNNB1, MEI1, SLC44A1, TBP, DMRT1, STAR, HFM1, CEBPA, STAT3, PCSK1, NR2C2, FST, INHBA, PSMC3IP, LRIG2, MAPK1, SOX8, JAK2, XPNPEP2, TLK1, USP9X, TSC2, AHR, HDC, BCL2L2
